Paper: PMC12495827
Source: Rummagene, which extracts columns of genes from supplementary tables. Genes are given as human symbols even where the study used another organism, and not in the table's order.

Column: 12935_2025_3968_MOESM5_ESM.pdf-0-Unnamed_0
Genes (7): BRAF, CCNI, EGFR, FGF19, FRS2, GREB1, LZTS1
